Source: Rummagene, which extracts columns of genes from supplementary tables. Genes are given as human symbols even where the study used another organism, and not in the table's order.

Genes (13): AP1G1, CCL5, CTTN, CX3CR1, FAM204A, GADD45G, HPRT1, ID3, MYCN, PTPRJ, SPANXD, TSHZ2, ZFHX3
Column: 41593_2022_1161_MOESM2_ESM.xlsx-Table_S3-Unnamed_648

Genes (14): ANKRD22, CDK6, CXCL1, DAGLA, GLI3, INTS6L, NAA40, PANK4, PRELID3B, PTPRN2, SRCAP, STOM, TNFSF10, ZNF628
Column: 41593_2022_1161_MOESM2_ESM.xlsx-Table_S3-Unnamed_649

Genes (12): ANAPC5, C17orf67, CUL7, CXCL10, FOSB, KCNH5, NRBP2, PSMB1, PTPRS, STK11, TSSK3, WASL
Column: 41593_2022_1161_MOESM2_ESM.xlsx-Table_S3-Unnamed_650

Genes (14): ASXL3, CARD8, CXCL16, FCGR1A, FKBP5, IGFBP1, MIA3, MIER1, MTG2, NRSN2, PTPRT, SIGLEC8, STX3, WHR1
Column: 41593_2022_1161_MOESM2_ESM.xlsx-Table_S3-Unnamed_651

Genes (14): ADAMTS1, BAG5, CXCL2, FIG4, KCTD7, NIBAN1, PHF10, PLAAT4, PPFIA3, RAB10, RNF170, SWAP70, THTPA, VNN2
Column: 41593_2022_1161_MOESM2_ESM.xlsx-Table_S3-Unnamed_652

Genes (13): CRACDL, CXCR3, DAG1, GATAD1, GZMH, LAS1L, METRNL, PHACTR1, PLP1, PORCN, SERTAD4, TANC2, URB1
Column: 41593_2022_1161_MOESM2_ESM.xlsx-Table_S3-Unnamed_653

Genes (14): AP2A1, ARFGAP1, CXCR4, IFNAR2, KCNT1, KCTD6, NISCH, PCDH1, PIGW, RPL13, SNAP29, TBC1D2B, UPK3A, ZNF45
Column: 41593_2022_1161_MOESM2_ESM.xlsx-Table_S3-Unnamed_654

Genes (14): ACKR3, ALG13, ANKRD34A, AZGP1, CCNG2, CD226, GLYCTK, ITGB2, PCDH10, SON, SP110, TEKT1, ZPR1, ZSCAN22
Column: 41593_2022_1161_MOESM2_ESM.xlsx-Table_S3-Unnamed_655

Genes (14): ABCB7, ATXN7L3B, CAPN10, CYB5D2, HDAC11, ITSN1, LILRB3, PCDH7, PMP2, RIPK2, TBC1D2B, THBS3, TTC1, YJEFN3
Column: 41593_2022_1161_MOESM2_ESM.xlsx-Table_S3-Unnamed_656

Genes (14): ABHD16B, CTC1, CYBA, CYP1B1, DNAJC30, EMP3, OPA3, PCDH9, RNF126, SMU1, SURF4, TMEM178A, TRIP10, TSPEAR
Column: 41593_2022_1161_MOESM2_ESM.xlsx-Table_S3-Unnamed_657

Genes (12): ANKRD16, BCL2L1, COL6A2, CYB561A3, DUSP23, FAH, FCN2, LRRC8B, MCTS1, PCDHAC2, SNRNP200, TMEM41A
Column: 41593_2022_1161_MOESM2_ESM.xlsx-Table_S3-Unnamed_658

Genes (13): ADA, ANKDD1A, CEP290, CYBB, KCNG1, KDM2B, ORC1, PCDHA4, PCNT, PDCD4, TMEM170B, TOP3B, TPD52L2
Column: 41593_2022_1161_MOESM2_ESM.xlsx-Table_S3-Unnamed_659

Genes (14): CCT8L2, CD52, CYFIP1, EIF2B2, FAM111B, PARD6A, PCDHGA12, RADIL, SMC1A, ST8SIA2, SVBP, TIAL1, TRIM6, URI1
Column: 41593_2022_1161_MOESM2_ESM.xlsx-Table_S3-Unnamed_660

Genes (14): CPAP, CYGB, EVI2A, GPR6, KCNK2, MIF, PDHX, PRR14, PUM1, PYCR2, RTP4, TENT5B, TNFAIP3, TRPV5
Column: 41593_2022_1161_MOESM2_ESM.xlsx-Table_S3-Unnamed_661

Genes (14): ATCAY, ATXN1, CABIN1, CDON, CMC4, CYP11A1, GATA2, NTRK2, PUM2, SLC11A1, SLC41A1, SRP19, TXNDC5, UBE2I
Column: 41593_2022_1161_MOESM2_ESM.xlsx-Table_S3-Unnamed_662

Genes (13): CYP11B1, HDAC2, LAMA1, MBOAT7, MYO18B, PLAAT4, QKI, RFC5, RNF214, SIN3A, SLC5A9, SPRY4, UPF3A
Column: 41593_2022_1161_MOESM2_ESM.xlsx-Table_S3-Unnamed_663

Genes (13): CYP1A2, EXOC3L4, FBRSL1, FUCA1, JAKMIP2, LRRC3, NCAPD3, RPH3A, SHANK1, SMG1, SPTLC2, TTC28, USP24
Column: 41593_2022_1161_MOESM2_ESM.xlsx-Table_S3-Unnamed_664

Genes (14): ADM, ANXA7, AUP1, CCND2, CYP1B1, EIF4ENIF1, IDS, IQSEC3, RALGDS, SATB1, TOLLIP, UTP20, WT1, ZNF385D
Column: 41593_2022_1161_MOESM2_ESM.xlsx-Table_S3-Unnamed_665

Genes (13): APOL5, CYP20A1, CYP46A1, EZR, GABRA1, H2BC15, IVD, MAP9, PPP2R2B, RHOB, TGIF1, VNN1, ZNF598
Column: 41593_2022_1161_MOESM2_ESM.xlsx-Table_S3-Unnamed_666

Genes (13): ADAM19, AKT1, CTSS, CYP2C8, EP300, KLHDC8B, LPAR6, PEX5, RELN, RETREG1, SELL, VPS18, ZDHHC8
Column: 41593_2022_1161_MOESM2_ESM.xlsx-Table_S3-Unnamed_667

Genes (13): BTN3A1, CERK, CYP2E1, KIF3B, MTHFD2, NR2E1, PHF6, RPRD2, SEC14L5, SIM2, SYNE3, TNFAIP6, VPS4A
Column: 41593_2022_1161_MOESM2_ESM.xlsx-Table_S3-Unnamed_668

Genes (13): ARSL, CYP3A4, DMXL2, EPHX2, FADS3, FGF2, GALNT17, KIF1A, PROS1, RGS7BP, SRM, TUFT1, UBXN1
Column: 41593_2022_1161_MOESM2_ESM.xlsx-Table_S3-Unnamed_669

Genes (14): ATG4A, CHN2, CYP3A5, EEF2, FAM20C, H3C4, MCOLN2, MOV10, PTK2B, RFWD3, RPTOR, TLR7, WDR55, ZC3H11A
Column: 41593_2022_1161_MOESM2_ESM.xlsx-Table_S3-Unnamed_670

Genes (13): ATMIN, CYP3A7, DMAP1, DMD, DTX4, KDM3B, LEF1, RAF1, RTN1, SCN9A, SLC25A3, TOM1L2, ZNF33A
Column: 41593_2022_1161_MOESM2_ESM.xlsx-Table_S3-Unnamed_671

Genes (14): AKR7A2, ARAP3, CTIF, CYP4F3, NGDN, PPP1R14A, RAB27A, RTN3, SLC25A45, SRD5A3, TSPYL2, USP32, ZNF317, ZNF366
Column: 41593_2022_1161_MOESM2_ESM.xlsx-Table_S3-Unnamed_672

Genes (13): CCN1, CNTNAP2, EVA1C, GOLGA7, HUWE1, IARS2, RANBP17, RTN4, SEC14L1, SHANK1, STK17B, STX11, ZNF404
Column: 41593_2022_1161_MOESM2_ESM.xlsx-Table_S3-Unnamed_673

Genes (14): ARHGEF39, CAPN10, CLK2, CNTN6, CYTH3, FAM199X, METTL23, NAP1L2, OLFML3, PPIH, RTN2, RTN4R, WDR35, ZNF445
Column: 41593_2022_1161_MOESM2_ESM.xlsx-Table_S3-Unnamed_674

Genes (12): AFF2, ANAPC2, CYTH4, INTS6, MAGT1, MID1, MXD1, PCNX2, RASSF5, RC3H1, RDH10, ZNF860
Column: 41593_2022_1161_MOESM2_ESM.xlsx-Table_S3-Unnamed_675

Genes (14): ACOT11, ARHGEF2, DDB1, EZR, GTF3C6, HTR1E, NRXN1, NSG1, NXF3, PLEKHA4, RC3H2, TRIM38, ZER1, ZNF99
Column: 41593_2022_1161_MOESM2_ESM.xlsx-Table_S3-Unnamed_676

Genes (12): ACSL4, BBS5, DAB1, DENND4B, DHRS9, MAP2K7, PDK1, PKD2, RYR2, TATDN2, VLDLR, WNK1
Column: 41593_2022_1161_MOESM2_ESM.xlsx-Table_S3-Unnamed_677

Genes (13): ARHGEF18, CD70, DAB2, DCAF7, ENTPD6, FAM131A, HTATSF1, MEF2C, OSBPL7, SALL2, TF, ZNF526, ZNF623
Column: 41593_2022_1161_MOESM2_ESM.xlsx-Table_S3-Unnamed_678

Genes (11): CRYBG3, DACH1, FXYD1, ICMT, ODAD1, SAMD15, SEZ6L2, SLC23A2, SOBP, TP53I3, TSPAN9
Column: 41593_2022_1161_MOESM2_ESM.xlsx-Table_S3-Unnamed_679

Genes (12): ACY3, C11orf24, CAD, CDC42EP4, DAG1, LIG1, PLOD2, PRPS1, RPLP0, SENP6, SETX, ZNF599
Column: 41593_2022_1161_MOESM2_ESM.xlsx-Table_S3-Unnamed_680

Genes (10): ADGRA3, ECHS1, EIF1AY, KRT222, MPZL2, MTR, NLGN4X, SRSF10, TKFC, ZBTB37
Column: 41593_2022_1161_MOESM2_ESM.xlsx-Table_S3-Unnamed_681

Genes (9): ALDH7A1, DAPK1, FOS, GLO1, KLHL15, LHFPL2, METTL14, SLC23A3, WRNIP1
Column: 41593_2022_1161_MOESM2_ESM.xlsx-Table_S3-Unnamed_682

Genes (12): ACSS3, CERS6, CRTC2, DACT1, FNDC3B, KIFBP, MAOB, PEX1, REV3L, SRRM2, TCEAL3, TUBB4A
Column: 41593_2022_1161_MOESM2_ESM.xlsx-Table_S3-Unnamed_683

Genes (12): CIRBP, DAPK3, DARS1, DIO3, MAGIX, PHF11, PIK3C3, POMT2, RCC1, STK25, TMEM8B, ZMYM2
Column: 41593_2022_1161_MOESM2_ESM.xlsx-Table_S3-Unnamed_684

Genes (10): CDC42SE2, DGKQ, DNM1, GJD3, NAIP, SEMA4C, SPRN, SUPT6H, VAPB, ZMYM6
Column: 41593_2022_1161_MOESM2_ESM.xlsx-Table_S3-Unnamed_685

Genes (11): BBLN, CACNA1I, CC2D2A, CLEC1B, DBH, MRPL40, PAFAH1B1, S100A16, SIPA1L1, TMEM177, ZC3H6
Column: 41593_2022_1161_MOESM2_ESM.xlsx-Table_S3-Unnamed_686

Genes (11): BLTP3B, DBNDD1, ERCC6L2, HS3ST3B1, MAP3K11, MINDY2, OTOS, PSMD10, SAMD13, SIPA1L2, TGFBR3
Column: 41593_2022_1161_MOESM2_ESM.xlsx-Table_S3-Unnamed_687

Genes (11): ACBD4, CD59, CEP57, CNN3, DBNDD2, ITGAX, LPAR5, RBM15B, SIPA1L3, TGFBR3, VWA2
Column: 41593_2022_1161_MOESM2_ESM.xlsx-Table_S3-Unnamed_688

Genes (12): ABCD1, DBNL, F7, FADS3, HDAC6, IFT172, KBTBD4, LSP1, PARP6, RAB3D, UBR5, ZBTB11
Column: 41593_2022_1161_MOESM2_ESM.xlsx-Table_S3-Unnamed_689

Genes (12): ANKRD13C, BTG3, CTH, DBR1, FAM131B, IFIT2, MEGF9, NLGN3, PLCB1, PLEC, SPTBN5, TEPSIN
Column: 41593_2022_1161_MOESM2_ESM.xlsx-Table_S3-Unnamed_690

Genes (12): CDCA5, CTBP2, DCAF4, IRX5, MAP2K3, NAP1L2, PLPPR1, RIC1, SPG7, TRIM38, UBR4, USP32
Column: 41593_2022_1161_MOESM2_ESM.xlsx-Table_S3-Unnamed_691

Genes (11): COL4A3, DCC, EIF4E, ENDOV, FFAR2, GART, KIF7, SEC24C, SLC16A5, SOBP, ZNF664
Column: 41593_2022_1161_MOESM2_ESM.xlsx-Table_S3-Unnamed_692

Genes (11): ATPSCKMT, BZW2, DCLK1, FANCD2, GAD1, MPHOSPH8, PAXIP1, RRAGD, SGSM2, SOD3, TMEM131L
Column: 41593_2022_1161_MOESM2_ESM.xlsx-Table_S3-Unnamed_693

Genes (12): CLEC1A, DCTN5, HYOU1, KIFAP3, MAPK10, MED14, OR5M1, SCN8A, SH3RF1, SSBP4, TRAF3, TTC32
Column: 41593_2022_1161_MOESM2_ESM.xlsx-Table_S3-Unnamed_694

Genes (12): AZI2, DCX, FAM120C, FAM194C, OTX2, PLAC8, PXN, SAR1A, SCN2A, SELP, SSTR4, VPS4B
Column: 41593_2022_1161_MOESM2_ESM.xlsx-Table_S3-Unnamed_695

Genes (12): ACADS, BTBD7, COL9A2, DDC, ELL2, FBXL16, FIBP, H3C2, LRP5, SLC1A2, TSPAN31, UQCRQ
Column: 41593_2022_1161_MOESM2_ESM.xlsx-Table_S3-Unnamed_696

Genes (10): ARAP3, BRAF, BRCA2, CACNB1, DDI2, ERCC6, SLC12A5, SLC2A4RG, WARS1, ZNF783
Column: 41593_2022_1161_MOESM2_ESM.xlsx-Table_S3-Unnamed_697

Genes (12): ATP8A2, COL4A4, DDIT4, DIP2B, IRF8, PDE4A, SAMD12, SESN2, SLC12A6, SSNA1, TTC22, UPK3A
Column: 41593_2022_1161_MOESM2_ESM.xlsx-Table_S3-Unnamed_698

Genes (12): CAPZA2, DDR1, ETS2, FBXL5, GSTZ1, HARBI1, KIF7, KMT5A, SAT1, SLC17A7, SMIM18, SUMF1
Column: 41593_2022_1161_MOESM2_ESM.xlsx-Table_S3-Unnamed_699

Genes (11): CRHR1, DDR2, GZMA, NOD2, RBM38, SCAMP5, SDHAF1, SIL1, SLC22A17, STS, TIPE2
Column: 41593_2022_1161_MOESM2_ESM.xlsx-Table_S3-Unnamed_700

Genes (10): ATOSA, DDX19A, FANCA, FIG4, FUOM, INIP, RAX, SHFL, SLC24A2, STRAP
Column: 41593_2022_1161_MOESM2_ESM.xlsx-Table_S3-Unnamed_701

Genes (12): AP3S2, DDX19B, DYNLT2, MAN2B1, MEIS1, NASP, NDUFAF5, SLC25A23, TMED5, TMEM151B, ZNF274, ZNF446
Column: 41593_2022_1161_MOESM2_ESM.xlsx-Table_S3-Unnamed_702

Genes (12): ADAM15, ATP1B1, CELSR3, CPSF7, DDX20, LMNTD2, LRRC43, PLOD1, PROS1, RAD51C, RAI1, ZBTB10
Column: 41593_2022_1161_MOESM2_ESM.xlsx-Table_S3-Unnamed_703

Genes (12): CD74, CNTNAP3, DDX3X, FBXO8, FOXG1, MAPK1, NAA40, RAPGEF1, SAMD5, SLC4A3, STAU2, TUSC2
Column: 41593_2022_1161_MOESM2_ESM.xlsx-Table_S3-Unnamed_704

Genes (12): ARL4D, CCNA2, DDX60, GRB14, HNRNPH2, IDH3A, IFI27, NF2, PPP1R8, PSME1, SLC4A4, TXLNA
Column: 41593_2022_1161_MOESM2_ESM.xlsx-Table_S3-Unnamed_705

Genes (12): ADNP, CEP41, DECR1, LMNB1, NPM2, SLC35C1, SLC4A8, SNRPN, STARD7, TCAF2, TF, TSHR
Column: 41593_2022_1161_MOESM2_ESM.xlsx-Table_S3-Unnamed_706

Genes (11): ARL4C, ASPG, B4GALT4, CNIH4, DEFB103A, MGAT3, NRXN1, PEX2, PRKAR2B, SLC6A1, WDR70
Column: 41593_2022_1161_MOESM2_ESM.xlsx-Table_S3-Unnamed_707

Genes (12): CATSPERZ, DEFB105A, ENY2, GLB1, KIAA0040, NDUFAF2, PELO, RELA, RTP5, SLC6A17, SUPT6H, TCF12
Column: 41593_2022_1161_MOESM2_ESM.xlsx-Table_S3-Unnamed_708

Genes (11): AMH, BCL6, CIC, DDIT4, DEFB105B, KCND1, KDM1B, MECP2, NAV3, SLC8A1, UBL7
Column: 41593_2022_1161_MOESM2_ESM.xlsx-Table_S3-Unnamed_709

Genes (11): C15orf40, CHERP, DEFB106A, IGBP1, NEFL, NEMP2, PLAUR, RRP15, SERTAD2, SLC8A2, TLK2
Column: 41593_2022_1161_MOESM2_ESM.xlsx-Table_S3-Unnamed_710

Genes (12): DEFB109B, EPHA8, FAM133A, GCH1, GRAMD2B, IGF1R, LIPC, MAP7D2, PANK2, RBBP7, SMAD5, SORBS2
Column: 41593_2022_1161_MOESM2_ESM.xlsx-Table_S3-Unnamed_711

Genes (11): DOCK2, FADS2, HEXIM1, KSR2, LIG4, NAPB, PHKA1, SAT1, SORT1, STX8, TAL1
Column: 41593_2022_1161_MOESM2_ESM.xlsx-Table_S3-Unnamed_712

Genes (11): AKAP7, CDA, CDK20, CKAP5, COA5, DENND2D, HYCC1, KCTD15, NR5A1, SLC41A1, SORL1
Column: 41593_2022_1161_MOESM2_ESM.xlsx-Table_S3-Unnamed_713

Genes (12): ACBD5, ARHGAP33, BCL2, COG4, DENND3, FCHO1, FLOT1, GBP3, KCNH1, NRXN3, P4HA2, WBP1L
Column: 41593_2022_1161_MOESM2_ESM.xlsx-Table_S3-Unnamed_714

Genes (12): DENND5A, DUSP11, EDEM1, EPM2A, FAM111A, GNAS, IGFBP3, MAEA, MTR, RILPL2, SYNE1, TCF4
Column: 41593_2022_1161_MOESM2_ESM.xlsx-Table_S3-Unnamed_715

Genes (11): ARID1B, B4GALT7, BIRC3, CD300C, DENR, GPSM1, HNMT, MYCL, SPTAN1, TMEM252, UBE2A
Column: 41593_2022_1161_MOESM2_ESM.xlsx-Table_S3-Unnamed_716

Genes (11): CADPS, DEPDC7, GTF3A, GZMH, IFIH1, IL17RC, MRGBP, SLC29A2, SPTB, TRIM7, TSEN54
Column: 41593_2022_1161_MOESM2_ESM.xlsx-Table_S3-Unnamed_717

Genes (10): DET1, KIF1B, PRKAA1, SATB2, SH2D2A, SIX3, SLC48A1, SOAT1, SPTBN1, ZMIZ2
Column: 41593_2022_1161_MOESM2_ESM.xlsx-Table_S3-Unnamed_718

Genes (12): ARHGEF9, CHRNA4, DFFA, EIF2S3, EPOR, HGS, IGDCC4, ING5, PRPF3, SH2B2, SMAD2, SPTBN2
Column: 41593_2022_1161_MOESM2_ESM.xlsx-Table_S3-Unnamed_719

Genes (12): ABCA1, ABHD6, C1orf94, GSDME, MAP4K5, MYBL2, NARS1, PCDH19, PGS1, PNPLA8, SPEN, TMEM11
Column: 41593_2022_1161_MOESM2_ESM.xlsx-Table_S3-Unnamed_720

Genes (12): BTF3L4, CLIP2, EPHA2, ESS2, FCMR, IRF6, KCNMB1, MKS1, SPAG9, THAP1, TXLNG, YIF1A
Column: 41593_2022_1161_MOESM2_ESM.xlsx-Table_S3-Unnamed_721

Genes (11): ACTG1, B3GNT7, DGCR2, ETF1, MSL2, NPC1, PLP1, PRR5L, SMPD3, SQSTM1, SYPL1
Column: 41593_2022_1161_MOESM2_ESM.xlsx-Table_S3-Unnamed_722

Genes (12): CLASRP, DGCR8, ELL2, GNPTAB, HEPACAM, IGF2BP3, MEAF6, NBPF10, PBX3, RASL11A, SPIRE1, TGFB2
Column: 41593_2022_1161_MOESM2_ESM.xlsx-Table_S3-Unnamed_723

Genes (10): ARHGEF6, HEXA, IQGAP2, KCNAB3, RAB40C, RNF44, RPL5, SMARCE1, SPRED1, TENT4B
Column: 41593_2022_1161_MOESM2_ESM.xlsx-Table_S3-Unnamed_724

Genes (12): CPLANE1, DHCR7, FBXL4, MPO, PCDHGC4, PLD5, S100A13, SAMD4B, SLC35G1, SUGP2, WDR45B, ZNF600
Column: 41593_2022_1161_MOESM2_ESM.xlsx-Table_S3-Unnamed_725

Genes (12): DHFR, EID2B, FBXL8, IGF2BP3, KPNA1, NPTX2, PGAP1, SCO2, SREBF2, ST3GAL1, VASP, ZFHX4
Column: 41593_2022_1161_MOESM2_ESM.xlsx-Table_S3-Unnamed_726

Genes (11): ARMC6, CD34, DHRS11, LARGE1, MDFIC, MLC1, RPS6KL1, SLC6A4, SPATA2, STOX2, TRIM27
Column: 41593_2022_1161_MOESM2_ESM.xlsx-Table_S3-Unnamed_727

Genes (10): CYSLTR2, DHRS3, EEF1G, LSR, MAF, NSUN3, STRN4, WNT1, ZNF148, ZNF45
Column: 41593_2022_1161_MOESM2_ESM.xlsx-Table_S3-Unnamed_728

Genes (10): CTSA, DOCK10, ERCC2, MED28, METTL17, MTRR, RAB15, SUPT6H, VBP1, ZBED1
Column: 41593_2022_1161_MOESM2_ESM.xlsx-Table_S3-Unnamed_729

Genes (11): ANK1, CTSF, DHRS7B, LGALS3BP, OLIG2, RAPSN, SCAF4, SYMPK, TWIST1, USP16, VPS26A
Column: 41593_2022_1161_MOESM2_ESM.xlsx-Table_S3-Unnamed_730

Genes (12): CCDC22, CPXM1, DHRS9, GRAP2, IFNAR2, NALCN, NDUFAF5, NODAL, NR4A2, PPM1A, STX5, SYN1
Column: 41593_2022_1161_MOESM2_ESM.xlsx-Table_S3-Unnamed_731

Genes (11): ABCB10, ABI3, ATP13A2, CACNG7, DIAPH1, LTBR, RPS6KA3, SLC25A13, SYNGAP1, VOPP1, WDPCP
Column: 41593_2022_1161_MOESM2_ESM.xlsx-Table_S3-Unnamed_732

Genes (10): ACOT8, CACNB4, CASP2, DICER1, IMPG2, PLA2G12A, RAB22A, RCBTB2, RNASE1, SV2A
Column: 41593_2022_1161_MOESM2_ESM.xlsx-Table_S3-Unnamed_733

Genes (12): ATP6AP2, DCAF8, DIP2A, FMNL1, FREM1, LCP1, PRKD2, RORA, RRBP1, SLC39A11, SV2B, TNFRSF18
Column: 41593_2022_1161_MOESM2_ESM.xlsx-Table_S3-Unnamed_734

Genes (12): ABCC12, BTN2A2, CKAP2L, COPS7A, DIP2C, GIGYF2, IL2RG, ITFG1, RSRP1, SLC10A4, SLC12A2, SYNGR1
Column: 41593_2022_1161_MOESM2_ESM.xlsx-Table_S3-Unnamed_735

Genes (11): ATP1A3, CDK12, CLCN3, DIRAS1, ITGB1, MGAT3, POFUT2, PPP2R5C, RAB18, SYNJ1, ZW10
Column: 41593_2022_1161_MOESM2_ESM.xlsx-Table_S3-Unnamed_736

Genes (12): CRYBB2, DISC1, MFN2, MVP, NAXD, ODF2, PEX14, RNF149, SP140, SYNPO, TTC23L, VAT1L
Column: 41593_2022_1161_MOESM2_ESM.xlsx-Table_S3-Unnamed_737

Genes (11): FANCA, MACIR, MAP2K7, MCM7, MSRB2, NKIRAS2, NTM, RGS10, SLC7A3, SNAP25, UBE3A
Column: 41593_2022_1161_MOESM2_ESM.xlsx-Table_S3-Unnamed_738

Genes (11): C1QTNF6, CEP164, DIXDC1, DNMT3B, IBA57, ILK, LDLRAD4, POLR3B, RSAD1, SNAP91, ZBTB1
Column: 41593_2022_1161_MOESM2_ESM.xlsx-Table_S3-Unnamed_739

Genes (10): ARIH2, BAZ2B, DBN1, MCOLN1, NF1, PHLDA3, PSMC6, SDHC, SEC16A, SYT1
Column: 41593_2022_1161_MOESM2_ESM.xlsx-Table_S3-Unnamed_740

Genes (11): CFAP92, CRBN, DLG3, GABRE, IL18RAP, KCNT1, MCOLN3, MRPL33, POMT2, RPIA, SYT7
Column: 41593_2022_1161_MOESM2_ESM.xlsx-Table_S3-Unnamed_741

Genes (12): ATOX1, CES4A, DLG4, MGAT1, NXNL2, PNISR, RAF1, SNPH, STT3A, TRIM32, TTC16, VGLL4
Column: 41593_2022_1161_MOESM2_ESM.xlsx-Table_S3-Unnamed_742

Genes (11): CCNE1, CDK5RAP3, CHMP1A, DLL1, DNPH1, DRC11, DZIP1L, FOXO3, RARS2, STXBP1, UBE3B
Column: 41593_2022_1161_MOESM2_ESM.xlsx-Table_S3-Unnamed_743

Genes (12): ACO1, ALDH6A1, ANG, ARL13B, CNTNAP2, DLX1, EXO5, PTEN, STXBP5, TMEM243, UNC5A, ZC4H2
Column: 41593_2022_1161_MOESM2_ESM.xlsx-Table_S3-Unnamed_744

Genes (11): ADARB1, AP4S1, B3GALT4, CD38, DLX2, ECHDC1, EVA1C, GTF2I, H2BC18, SNRNP25, TLN2
Column: 41593_2022_1161_MOESM2_ESM.xlsx-Table_S3-Unnamed_745

Genes (12): CACNG8, COX10, DLX5, DNMT3A, FOXN1, HEATR5B, NFYA, PISD, SLC3A2, SLC4A10, SRGAP2, TNKS
Column: 41593_2022_1161_MOESM2_ESM.xlsx-Table_S3-Unnamed_746

Genes (10): CCDC74A, DLX6, HCFC1, NEUROD6, PEX2, PLD2, TMA16, TNFSF10, TTBK1, ZNF536
Column: 41593_2022_1161_MOESM2_ESM.xlsx-Table_S3-Unnamed_747

Genes (10): ALG3, BPGM, CYB5B, DMAP1, IL1RAPL1, KDELR1, RAVER2, TMEM167A, TOP6BL, TTBK2
Column: 41593_2022_1161_MOESM2_ESM.xlsx-Table_S3-Unnamed_748

Genes (11): CLPX, CORO1A, DMD, IL18R1, NFE2L1, P4HB, RABIF, RAPSN, SLC17A5, TSHZ1, UBE2D3
Column: 41593_2022_1161_MOESM2_ESM.xlsx-Table_S3-Unnamed_749

Genes (10): CLASRP, DMPK, DNAJB1, IRGQ, KIF2A, L3MBTL4, NAE1, REEP6, SLC25A15, TNS3
Column: 41593_2022_1161_MOESM2_ESM.xlsx-Table_S3-Unnamed_750

Genes (11): ABCA1, C2CD4D, COG6, FCN1, FZD9, MKNK1, NDE1, PAFAH1B3, PLTP, TSPAN7, ZNF217
Column: 41593_2022_1161_MOESM2_ESM.xlsx-Table_S3-Unnamed_751

Genes (12): ATP5MJ, CACNA1I, CDYL, CNTN3, DMTF1, ELMO1, JKAMP, KANSL1, MCC, SEMG1, STX3, TTC3
Column: 41593_2022_1161_MOESM2_ESM.xlsx-Table_S3-Unnamed_752

Genes (12): ALDH1A3, BLCAP, BRPF1, DMXL2, DNM2, GAK, MINDY2, PLCD1, SIK1, SPAST, TLR5, TTC7B
Column: 41593_2022_1161_MOESM2_ESM.xlsx-Table_S3-Unnamed_753

Genes (12): DNAH11, H2AC19, IGSF8, NPY, PHF14, QDPR, TANC2, THAP1, TRPC3, WDR27, ZNF10, ZNF212
Column: 41593_2022_1161_MOESM2_ESM.xlsx-Table_S3-Unnamed_754

Genes (11): ACO2, BMAL1, CD81, DNAH17, EDEM3, NUDT11, NYAP1, SOS1, SQOR, SYT11, TRIP12
Column: 41593_2022_1161_MOESM2_ESM.xlsx-Table_S3-Unnamed_755

Genes (12): ANO8, BBIP1, COX14, DLGAP4, DNAH5, NR4A1, PSG11, RPH3A, RRP12, SAMD8, THRA, ZNF347
Column: 41593_2022_1161_MOESM2_ESM.xlsx-Table_S3-Unnamed_756

Genes (11): ACYP1, ADSL, DNAH7, ECI2, ESAM, HEMGN, MSN, PCM1, TEF, TSPAN7, TXNRD2
Column: 41593_2022_1161_MOESM2_ESM.xlsx-Table_S3-Unnamed_757

Genes (10): ASXL1, CCDC106, CHD7, DNAH9, EXOC8, MICB, NDUFAF7, PDHA1, PLIN5, TRAPPC10
Column: 41593_2022_1161_MOESM2_ESM.xlsx-Table_S3-Unnamed_758

Genes (12): ABCC4, ACKR1, AKAP8, CASP2, CSF1R, CSF2RA, DNAJB1, HLA-DOB, PPIL6, RTN4R, TRAK1, ZNF836
Column: 41593_2022_1161_MOESM2_ESM.xlsx-Table_S3-Unnamed_759

Genes (12): APPBP2, ARMC1, DNAJB7, FERMT3, KLHDC3, MBD5, MT2A, PAH, PDE6D, PYGL, RTN1, TRAK2
Column: 41593_2022_1161_MOESM2_ESM.xlsx-Table_S3-Unnamed_760

Genes (12): AIF1L, DNAJB9, ELMOD2, GCH1, PDIK1L, PRKX, RIT1, S100A6, SCO2, SETBP1, SULT1A2, TCF20
Column: 41593_2022_1161_MOESM2_ESM.xlsx-Table_S3-Unnamed_761

Genes (10): AIDA, ARAP2, CCNG1, CUL4B, DNAJC10, HRH4, NMI, TCF25, UBE2Z, VAMP1
Column: 41593_2022_1161_MOESM2_ESM.xlsx-Table_S3-Unnamed_762

Genes (10): ATN1, CA6, DNAJC18, FOXO4, OBI1, PRKAR2B, SNX3, TCF4, TMCO1, ZC3H10
Column: 41593_2022_1161_MOESM2_ESM.xlsx-Table_S3-Unnamed_763

Genes (10): AKT3, CDAN1, DNER, ERLEC1, FKBP10, PIK3R5, PUF60, RAP1GDS1, TERT, TLE3
Column: 41593_2022_1161_MOESM2_ESM.xlsx-Table_S3-Unnamed_764

Genes (11): CHD2, CTNNBIP1, CYB561D2, DNM1L, GJA8, GPAT4, PEX19, RNF4, TADA2A, TMEM86A, TRRAP
Column: 41593_2022_1161_MOESM2_ESM.xlsx-Table_S3-Unnamed_765

Genes (12): COL21A1, DHX58, DNMBP, EHBP1, FOLR1, GYPE, NPC2, NR2F2, PDGFB, PLD3, RNF4, TRPC4AP
Column: 41593_2022_1161_MOESM2_ESM.xlsx-Table_S3-Unnamed_766

Genes (11): AJUBA, ASAH1, BUD23, CD300LB, CTC1, MTDH, PHEX, SEC24B, SGSM3, TRDMT1, TRPM3
Column: 41593_2022_1161_MOESM2_ESM.xlsx-Table_S3-Unnamed_767

Genes (11): AAAS, AFF4, ALOX15, COPS5, DNMT3A, LITAF, NHLRC4, SAFB2, SIPA1L1, TMEM132A, TRIO
Column: 41593_2022_1161_MOESM2_ESM.xlsx-Table_S3-Unnamed_768

Genes (11): ARHGAP31, ASH1L, CCDC181, CROCC, CYLD, DOC2A, GCH1, LAIR2, LIMS2, RANBP10, TMEM151A
Column: 41593_2022_1161_MOESM2_ESM.xlsx-Table_S3-Unnamed_769

Genes (11): CYP26B1, DOCK1, GALT, ISG15, LLGL1, LY9, PFKL, PROS1, SDHA, TMEM151B, YTHDF3
Column: 41593_2022_1161_MOESM2_ESM.xlsx-Table_S3-Unnamed_770

Genes (10): BLTP1, CCDC136, CEACAM3, DOCK3, GRIA3, KDELR1, LIMA1, LIMK1, PSMA3, TMEM63B
Column: 41593_2022_1161_MOESM2_ESM.xlsx-Table_S3-Unnamed_771

Genes (11): ACIN1, BCL10, DOCK4, GALNT6, GATA1, MANEAL, MID1, PCBP4, PHIP, TMEM8B, ZNF33A
Column: 41593_2022_1161_MOESM2_ESM.xlsx-Table_S3-Unnamed_772

Genes (12): CA5B, CCDC28A, CISH, COMMD4, DXO, ERCC5, LPIN1, MPIG6B, PRDM16, QTGAL, SMAD7, TNPO2
Column: 41593_2022_1161_MOESM2_ESM.xlsx-Table_S3-Unnamed_773

Genes (11): CPT1B, DLEC1, DPP3, ECM1, FLI1, FRMPD4, NUDT3, PCDHGA2, TNRC18, TSC2, ZFP36L1
Column: 41593_2022_1161_MOESM2_ESM.xlsx-Table_S3-Unnamed_774

Genes (11): CLEC3B, DPP4, GYG1, HSD17B10, PLXNB3, SAT1, SUSD3, TNRC6B, TPP2, TRIT1, ZNF821
Column: 41593_2022_1161_MOESM2_ESM.xlsx-Table_S3-Unnamed_775

Genes (12): BBS7, DOCK7, DPP6, KIF1A, MVP, RGS10, SFMBT2, SPICE1, TMEM243, TRIM2, TUFM, UNC13D
Column: 41593_2022_1161_MOESM2_ESM.xlsx-Table_S3-Unnamed_776

Genes (12): CRPPA, DPYD, FANCM, GRIN1, PELP1, SAFB, STAT2, STAT6, TRIM3, TSR2, UQCRC1, VMAC
Column: 41593_2022_1161_MOESM2_ESM.xlsx-Table_S3-Unnamed_777

Genes (10): CNKSR2, CREBZF, DPYSL2, EPB41, NF1, OSBPL3, TRIM32, TTC3, ZNF180, ZNF670
Column: 41593_2022_1161_MOESM2_ESM.xlsx-Table_S3-Unnamed_778

Genes (12): CEP68, CYFIP1, DPYSL3, EXPH5, GABRB3, GRB14, PCED1B, PIGT, SPRY3, TMEM167A, TMEM187, TRIM37
Column: 41593_2022_1161_MOESM2_ESM.xlsx-Table_S3-Unnamed_779

Genes (11): BBS12, CCRL2, CRY1, CSTB, DRD1, IL1B, LRRC37A2, MIEF2, SPG11, STK17A, TRIM9
Column: 41593_2022_1161_MOESM2_ESM.xlsx-Table_S3-Unnamed_780

Genes (12): CYP46A1, DHDDS, DRD2, HEXA, HLA-DMB, HPRT1, MBD4, PXDC1, RNF6, SMCHD1, SPTAN1, TRIO
Column: 41593_2022_1161_MOESM2_ESM.xlsx-Table_S3-Unnamed_781

Genes (11): CD84, COL14A1, DRD3, GCNT2, KCTD12, NDUFA2, PAK3, PCED1B, POM121, TRO, ZNF713
Column: 41593_2022_1161_MOESM2_ESM.xlsx-Table_S3-Unnamed_782

Genes (11): BLTP1, CSPP1, DRD4, FCAR, MTNAP1, PDE4DIP, PI4K2A, SPATA2, STT3B, TMOD2, ZMYM1
Column: 41593_2022_1161_MOESM2_ESM.xlsx-Table_S3-Unnamed_783

Genes (12): DLD, DRD5, EMX2, GPR85, HMGN2, KCNJ2, KLF13, MUC6, NDUFV3, SLC1A4, TMEM86B, TULP4
Column: 41593_2022_1161_MOESM2_ESM.xlsx-Table_S3-Unnamed_784

Genes (12): ASNS, BAIAP3, COG4, COL6A3, DRP2, LIG4, LOXHD1, MSH3, NKX6-1, TIMP2, TRAPPC8, TSC2
Column: 41593_2022_1161_MOESM2_ESM.xlsx-Table_S3-Unnamed_785

Genes (11): ALG2, CBX3, DNAJC18, DSC1, HNRNPF, PRRC1, RAB4A, RASGRP1, TPPP, WDFY3, ZNF76
Column: 41593_2022_1161_MOESM2_ESM.xlsx-Table_S3-Unnamed_786

Genes (12): CEBPE, CEP78, CXXC1, DHRS4, DSC2, EIF1AY, FEM1C, GPRC5B, PAX6, SLC12A2, SLC22A5, TTLL7
Column: 41593_2022_1161_MOESM2_ESM.xlsx-Table_S3-Unnamed_787

Genes (11): C3orf80, CRK, DNAJC1, LETM1, MAP4, PIGP, RPL8, TACO1, TNPO2, TREX2, TUBB3
Column: 41593_2022_1161_MOESM2_ESM.xlsx-Table_S3-Unnamed_788

Genes (10): ACSS3, AMFR, DST, EDA2R, HMGB2, KCTD7, PFKFB4, TCF25, TUBB3, WDR18
Column: 41593_2022_1161_MOESM2_ESM.xlsx-Table_S3-Unnamed_789

Genes (12): BFSP1, CANX, CASP10, CCND2, DTNA, FBXW2, KCNIP4, TBC1D7, TRANK1, TRIM44, TTYH1, UVRAG
Column: 41593_2022_1161_MOESM2_ESM.xlsx-Table_S3-Unnamed_790

Genes (9): B2M, CNNM2, KIAA0513, PFKM, RNASE1, SLC25A4, SOX2, TTYH3, UBXN11
Column: 41593_2022_1161_MOESM2_ESM.xlsx-Table_S3-Unnamed_791

Genes (12): ARSD, CYB5R1, DUS1L, IFITM1, IRF2, METTL22, PAN2, PAX6, RCBTB2, RCOR3, STAB2, YWHAG
Column: 41593_2022_1161_MOESM2_ESM.xlsx-Table_S3-Unnamed_792

Genes (12): CD19, CLDND1, CYP1B1, DUSP15, ERN1, FANK1, KIAA0040, MAP7D3, MTMR11, NPEPPS, STXBP1, TNK2
Column: 41593_2022_1161_MOESM2_ESM.xlsx-Table_S3-Unnamed_793

Genes (12): ALDH4A1, ATP6V1H, B4GALT3, DPAGT1, DUSP26, NDUFA7, NUTF2, TAF13, TEX47, TIGIT, TIMP1, UBQLN1
Column: 41593_2022_1161_MOESM2_ESM.xlsx-Table_S3-Unnamed_794

Genes (11): CAPN2, CCL5, CHRNA2, DUSP3, DUSP8, EBNA1BP2, HSF2, HYLS1, IQCC, KIRREL3, UBQLN2
Column: 41593_2022_1161_MOESM2_ESM.xlsx-Table_S3-Unnamed_795

Genes (11): AQP9, ASCC3, DMTN, DUSP4, HDC, PALM2AKAP2, RAB20, RECQL, SAP25, TBCE, UQCRC1
Column: 41593_2022_1161_MOESM2_ESM.xlsx-Table_S3-Unnamed_796

Genes (11): AFG3L2, ATP7A, CSF1, CTSA, DUSP5, ISOC2, MYCT1, SAMHD1, SFXN4, TNFRSF10B, UBAP2L
Column: 41593_2022_1161_MOESM2_ESM.xlsx-Table_S3-Unnamed_797

Genes (9): ABHD3, ALKBH3, ANKRD46, CTDP1, DUSP7, FBXW4, MOSPD2, SGTA, UBR3
Column: 41593_2022_1161_MOESM2_ESM.xlsx-Table_S3-Unnamed_798

Genes (12): C16orf89, CCR3, DNAJC21, DUSP8, EXOSC3, FCRL2, HBD, KIRREL3, MAN1B1, TRNP1, TXNRD1, UBE3B
Column: 41593_2022_1161_MOESM2_ESM.xlsx-Table_S3-Unnamed_799

Genes (12): ALKBH1, CABP5, CALY, CXCL8, DENND2D, DYNC1I1, LONP1, NPAS3, PHF21B, PTK7, SPIN3, UBE3C
Column: 41593_2022_1161_MOESM2_ESM.xlsx-Table_S3-Unnamed_800

Genes (12): ACAD9, ACSF3, ADSS2, DYNLRB1, EPN2, GRIN1, MACROH2A1, NHERF4, PTBP1, TDRD9, TRAT1, USP22
Column: 41593_2022_1161_MOESM2_ESM.xlsx-Table_S3-Unnamed_801

Genes (11): DYNLT1, EIF5AL1, PIM1, POGZ, QRICH2, RAD21, RSAD1, SLC7A6OS, SPR, TRAPPC10, USP34
Column: 41593_2022_1161_MOESM2_ESM.xlsx-Table_S3-Unnamed_802

Genes (11): CTSW, DYNLT3, GABBR2, LRCH4, NRGN, PDE1B, PPP2R2B, PRKCB, SLC35E3, TIMP1, USP5
Column: 41593_2022_1161_MOESM2_ESM.xlsx-Table_S3-Unnamed_803

Genes (12): CSRNP3, DYRK1A, FAM216A, FGFRL1, FOXD2, GADD45A, GALE, MAP3K19, POMT1, SLC26A2, SPATA17, USP9X
Column: 41593_2022_1161_MOESM2_ESM.xlsx-Table_S3-Unnamed_804

Genes (12): AASS, ACTG1, CNKSR2, DCHS2, DYRK3, LPIN3, PIP4K2A, SLC1A5, STUB1, TGFB2, TNRC6C, UBE2O
Column: 41593_2022_1161_MOESM2_ESM.xlsx-Table_S3-Unnamed_805

Genes (12): ADHFE1, ATIC, EAF1, HSBP1, LEPROT, MRPS21, PARP9, RFLNB, SLC16A7, SYPL1, UBA1, UBA5
Column: 41593_2022_1161_MOESM2_ESM.xlsx-Table_S3-Unnamed_806

Genes (12): AP4E1, CNBP, CYP2D7, EBAG9, GATA2, P4HA1, PEX11B, PROK2, RIMS3, SLC40A1, TG, UNC13A
Column: 41593_2022_1161_MOESM2_ESM.xlsx-Table_S3-Unnamed_807

Genes (10): ADAR, ECE2, ESCO2, GRN, LGMN, PSMD12, R3HCC1, SNX17, TUT1, UNC13C
Column: 41593_2022_1161_MOESM2_ESM.xlsx-Table_S3-Unnamed_808

Genes (11): APOL6, DNMT3A, METTL26, NAP1L1, NDUFS4, OCIAD1, RANBP6, SBNO2, STK10, UNC5A, VPS72
Column: 41593_2022_1161_MOESM2_ESM.xlsx-Table_S3-Unnamed_809

Genes (11): CLASP2, ECM1, ERMARD, FAM234B, FAR1, KDM3A, POU6F1, TNFRSF10D, TRIP13, ULK1, ZFYVE21
Column: 41593_2022_1161_MOESM2_ESM.xlsx-Table_S3-Unnamed_810

Genes (11): ECM2, KPTN, LITAF, LRRN3, MTHFR, RB1CC1, SLC6A6, TSPAN19, UBE2B, ULK2, UNC93B1
Column: 41593_2022_1161_MOESM2_ESM.xlsx-Table_S3-Unnamed_811

Genes (11): ABCA2, AKT3, CPS1, CXCR5, EDEM1, HMCN1, MICALL2, NPR2, PHGDH, PNPLA2, PPM1K
Column: 41593_2022_1161_MOESM2_ESM.xlsx-Table_S3-Unnamed_812

Genes (12): CDC42EP3, CHRNB2, COMP, EEF1E1, FAM3A, FBXL8, GPR176, IRF5, MAP2K7, MBTPS2, PWP2, SKI
Column: 41593_2022_1161_MOESM2_ESM.xlsx-Table_S3-Unnamed_813

Genes (11): C1orf216, EEF2K, GLB1, KAT2A, KCNG2, MED20, NECTIN2, RCN3, RNF135, SNTA1, VPS13D
Column: 41593_2022_1161_MOESM2_ESM.xlsx-Table_S3-Unnamed_814

Genes (11): ADCY3, AKAP8L, ASAP3, CUTA, DYRK1A, EEPD1, EMC8, GSPT2, PPP1R3D, SEC31B, VPS41
Column: 41593_2022_1161_MOESM2_ESM.xlsx-Table_S3-Unnamed_815

Genes (11): A1BG, ACSL3, EFCAB5, FHIT, GABBR1, HPGDS, HSPD1, MGAT3, PRKRIP1, TOP2A, VAMP2
Column: 41593_2022_1161_MOESM2_ESM.xlsx-Table_S3-Unnamed_816

Genes (12): CEP135, CIRBP, DPEP2, EDA, EFCAB7, GLT8D1, MYG1, NTN1, PIN4, PREPL, SERPINE2, ZER1
Column: 41593_2022_1161_MOESM2_ESM.xlsx-Table_S3-Unnamed_817

Genes (11): ADGRB1, CACNA1F, DECR1, EFCAB8, HECTD3, MANBA, PATL1, RPUSD1, SHC1, WDR54, ZC3H4
Column: 41593_2022_1161_MOESM2_ESM.xlsx-Table_S3-Unnamed_818

Genes (12): CHN2, CRADD, FHL2, IRF2BPL, MDC1, NECAB1, POMGNT2, REEP1, SEC24D, SLFN12, SRGAP2, ZC3H7B
Column: 41593_2022_1161_MOESM2_ESM.xlsx-Table_S3-Unnamed_819

Genes (10): EFEMP1, MSL3, NANOS1, SNX1, SOX17, TM4SF20, TRIM65, ZEB2, ZMIZ2, ZNF518A
Column: 41593_2022_1161_MOESM2_ESM.xlsx-Table_S3-Unnamed_820

Genes (11): ACOT7, CERT1, CSNK2A1, EFNA1, LAMB1, MYO9B, PEMT, PTAFR, PYCR1, RNASEL, ZFR
Column: 41593_2022_1161_MOESM2_ESM.xlsx-Table_S3-Unnamed_821

Genes (12): C21orf91, DDX3X, EFR3A, ENKD1, GNAS, GNPTG, MARVELD2, PARD6G, PIGN, TRIP10, ZCCHC14, ZFHX2
Column: 41593_2022_1161_MOESM2_ESM.xlsx-Table_S3-Unnamed_822

Genes (11): B3GALT2, BATF, CCNO, EHBP1, FBXO31, IL2RB, LAMB1, MGRN1, MMP15, SNX19, ZNF106
Column: 41593_2022_1161_MOESM2_ESM.xlsx-Table_S3-Unnamed_823

Genes (12): BLTP2, DCXR, DDX24, EHD2, FPGT, H2AC6, KLF3, MPO, PTF1A, ZBTB18, ZCCHC2, ZFPL1
Column: 41593_2022_1161_MOESM2_ESM.xlsx-Table_S3-Unnamed_824

Paper: PMC9630117 (part 6 of 13)
